Paper: PMC9264530
Source: Rummagene, which extracts columns of genes from supplementary tables. Genes are given as human symbols even where the study used another organism, and not in the table's order.

Column: 12887_2022_Article_3469.nxml--Sex
Caption: hemizygous mutations in at least one PCD-related gene, with a genetic detection rate of **2**  nNO, Genetic and TEM information in This CohortFDNAH11MHYDINDNAAF1CCDC40CCNORSPH4ACCDC103NME8DNAH5
Genes (9): DNAAF19 RSPH4A CCDC40 CCNO DNAH11 DNAAF1 DNAH5 HYDIN NME8

Column: 12887_2022_3469_MOESM2_ESM.xlsx-重儿38例基因电镜结果_2-Gene; 12887_2022_3469_MOESM2_ESM.xlsx-genes_and_TEM-Unnamed_2
Caption: Of the **2**  Additional file 2
Genes (25): HYDIN DNAI1 DNAAF3 RSPH9 CCNO RSPH3 CCDC40 RSPH4A DNAAF4 DRC2 DNAI2 DRC1 DNAH11 DNAH5 DNAAF19 DNAAF2 CENPF NME8 DRC4 DNAH1 CCDC39 DNAAF11 DNAAF1 DNAAF6 RPGR

Column: 12887_2022_3469_MOESM1_ESM.xls-genes_included_in_panel-genes_included_in_the_respiratory_panel_genetic_analysis
Caption: A total of **1**  Additional file 1
Genes (129): ITGA8 EXOSC8 PLP1 UBE3B ODAD3 MAP3K14 CYBA IFT172 GMPPB CFHR1 CASP10 ARSB TGFB2 CRLF1 FOXF1 RMND1 AHI1 SHH NSDHL SPEG DMRT1 PRKAG2 FAT4 EFEMP2 NHP2 MECP2 LEP RAB3GAP2 TNFRSF11A IDS SEMA3E GRIP1 ERBB4 NOD2 PRRX1 CEP120 BTK POLG IKBKG STT3B ADAM17 PIEZO2 INPP5K SFTPA2 ABCA3 C2 FHL1 FCN3 ALDH7A1 IL2RG SALL4 ZFPM2 MYSM1 NFAT5 TRPV4 CNTN1 TIRAP COX4I2 LMOD3 COL2A1 PLAA MSN COLQ DPM1 TRAF3IP2 RARB NDUFA2 NCF2 IL17F FANCG ORC4 TACO1 ADRB2 NDUFS7 TP53 TMEM138 DRC4 NDUFB11 RNF31 ATP6AP1 DYNC2LI1 MPZ C8B RFT1 HRAS SCN2A DNASE1 STAT3 XRCC2 SKIC3 IRF3 HELLS DNAH11 SNX10 CTC1 ACP5 PTEN HMBS MYBPC1 PEX7 PCCA DYNC2I2 SLC25A20 MKKS SLC52A2 SMARCAL1 CDK5 KIAA0586 TCTN1 FTL KRAS TBX1 CD247 SDCCAG8 FAM111B KAT6A DDR2 LTBP3 BOLA3 AP3B1 CD55 GINS1 BANF1 BLM RSPH1 CHAT CHRND ELN VCL

Column: 12887_2022_3469_MOESM1_ESM.xls-genes_included_in_panel-Unnamed_1
Caption: A total of **1**  Additional file 1
Genes (127): ALMS1 AICDA TALDO1 BLNK MTHFD1 KAT6B PLCB4 TCTN2 TMEM216 IFT43 PRKCD ZMPSTE24 DNASE1L3 PCCB ACTA1 FERMT1 NDUFA9 TSC1 SLC52A3 CHRNE NSMCE3 C8G TK2 KRT13 STAT5B SCN4A IL36RN COX6B1 MYCN CHCHD10 BAP1 WDR35 CCDC39 PIGT TRAF7 NDUFS8 MAP3K20 LGI4 FUCA1 VHL CYBB GNAI3 FBLN5 FAM20C NAA10 ELOVL4 TP63 ARX NDUFB3 PGM1 NIPBL RIGI SLC25A24 FOXG1 IKZF1 LTBP4 TNFRSF13B IDUA RFWD3 BRAF EBP SOST INPPL1 PSAP PTF1A AP3D1 EFL1 ERCC2 SAMD9 GUCY2C GATA2 CD59 RARS2 COPA FKBP14 ABCD4 COL3A1 MKS1 SMARCD2 EXOSC9 MED12 XYLT1 SDHA HMOX1 CASP8 IL17RA CTLA4 ORC6 TGFBR1 CDKL5 TTC7A POLR3A HES7 ATP6V0A2 BTNL2 DNAH5 NCF4 LONP1 CD27 PMP22 CRPPA FANCI C3 IRF4 GJA1 MRE11 AFF4 RAC2 CNTNAP1 CEP290 TBX21 CFHR2 DPM2 ADAMTS13 SFTPB SIK1 BLTP1 NOP10 NFE2L2 SERPINA1 ITGB2 DNA2 SPINK5 STX11 RSPH3 UFM1 HSPD1

Column: 12887_2022_3469_MOESM1_ESM.xls-genes_included_in_panel-Unnamed_2
Caption: A total of **1**  Additional file 1
Genes (129): IL17RC C1QA CCDC40 COL4A2 POMK C9 FOXN1 KIF7 GLA SCN5A FKRP SQSTM1 PSEN1 IL10 STIM1 GNAL DYNC2I1 ITK MMAA YARS1 IL4R MYD88 SERPINC1 IFIH1 TMEM231 SDHAF2 NPC2 IRF7 PCK1 ALOX5 ASAH1 RNASEH1 TNFRSF13C PTGER2 MEFV FBN1 ZMYND10 SAMD9L MTHFR SMN1 LYRM4 CTPS1 ERCC4 CYP27A1 RASGRP1 TLR3 INTU SFTPC RORC GBA1 ADAMTS2 PMS2 HNMT TPI1 C4A CD3D NCSTN FERMT3 OSTM1 NUBPL LACC1 RFX5 COX8A PGM3 ELP1 DES TBX3 GZF1 MRPL3 SOX18 LPIN2 DNAAF6 BRAT1 NFIX FUT8 PRKCSH CDKN1B RAD51 AIFM1 MARS1 CASR CRYAB FANCA TRAK1 DNAAF1 PLCG2 TAP1 CFHR3 CEP41 FANCL TSC2 DRC1 RSPH4A NAGLU EFTUD2 EXTL3 CHRNG UNC119 TCTN3 STXBP2 CHD7 SLC26A2 NDUFV1 ACTA2 ABL1 CNTNAP2 NDUFB9 LIAS KCNE3 APOL1 DNM2 IFT52 NDUFAF1 ECHS1 CD70 HSPG2 COQ4 BCHE SLC5A7 VPS13B TTN NKX2-1 SIK3 TGFBR2 AGA BLOC1S3 HEXA DNAH9 ATP6V1E1

Column: 12887_2022_3469_MOESM1_ESM.xls-genes_included_in_panel-Unnamed_3
Caption: A total of **1**  Additional file 1
Genes (129): SMPD1 G6PC3 YARS2 BCL10 TUBB4A NDUFS1 IL6 FOXP3 PIK3CD PLEC MEGF10 SLC6A5 TCF3 RFXANK INVS CHST14 KLHL41 AGK CTSC NDUFV2 OAS1 LRBA SUCLA2 FBP1 SGCG IFT80 ERCC6 PTH1R CORO1A ZNF423 RSPH9 IRF8 FANCB JAGN1 CEP57 SDHC DHCR7 TREX1 CA5A ECM1 PHF11 WIPF1 SKI VPS45 NAGS TLR5 NDN SLC29A3 TPM2 PDE6D PRKDC SRP72 COL6A1 CHMP2B SCNN1A NDUFAF2 CSF2 C4B TMEM237 KCNJ5 PSENEN LIFR THAP1 TECPR2 IFNAR2 C1QB RBCK1 FANCM HPS1 IL10RA HAAO CPLANE1 HFE ADAMTSL2 IL1RN ENG GLB1 NLRC4 DRC2 ASCL1 CAV1 ARL13B SERPING1 MASP1 MTM1 HTT CYP2A6 TSEN54 COA8 CD79A RAD51C ACTB F12 AIMP2 LYRM7 CFHR5 POMT2 ACADS BRCA1 DNAAF2 B2M GNE NPHP1 MMAB FGF10 FKTN STING1 PNP MRPS34 RNASEH2A SAMHD1 CD3E SOX9 UNC13D TAP2 TNFRSF1A OTULIN RPGR ALPL BLOC1S6 DNAI1 MYH7 EGFR CDSN LAMA2 DSG1 DNMT3B GDF1 NFKB1

Column: 12887_2022_3469_MOESM1_ESM.xls-genes_included_in_panel-Unnamed_4
Caption: A total of **1**  Additional file 1
Genes (128): TRIM2 ADAR B9D1 CFI IL10RB IFNG HABP2 PTPN22 THBD BMP2 RNASEH2B SGSH MFN2 SUCLG1 MUC5B COG4 SNAP25 MASP2 FLCN CTSD CPOX CD79B ISG15 F13A1 NDUFA1 FARSB FGF20 LIG1 SKIC2 EDA SDHD LYST POR ACVR1 PSMB8 IL6R NEB CIITA TPM3 CC2D2A CSF2RA PLEKHG5 HYDIN PIK3R1 ERCC6L2 DNAI2 CCL11 VRK1 OCLN MYL2 FANCC GLE1 TAPBP IRAK1 PALB2 CARD11 ACADSB UNC93B1 G6PD WNT3 SCNN1B JAK1 CD3G CHRNA1 C1QBP ZSWIM6 KLHL7 AMER1 ZAP70 SARS2 TMC6 IFT81 NDUFS2 PRNP FCGR1A NFKB2 ARL3 NPHP3 STK11 AGRN RFXAP EPG5 TNFRSF4 GNPTAB KCNK3 GDNF CFAP298 COL6A2 SLC7A7 PHGDH FOXRED1 IL21 SERPINH1 RSPO2 LRP2 MRTFA SLC34A2 HGSNAT AIRE RBM10 NLRP1 ASNS TCF4 TSFM POLA1 COX10 TUBB6 NDUFAF3 TMEM67 DOCK2 RPGRIP1L RAG1 MMP1 D2HGDH SP110 SSR4 C5 NALCN BCL11B DNAAF3 BRCA2 CDT1 PDGFRA HPS3 EGR2 DICER1 LAMTOR2 DSP

Column: 12887_2022_3469_MOESM1_ESM.xls-genes_included_in_panel-Unnamed_5
Caption: A total of **1**  Additional file 1
Genes (128): CLCN7 FPR1 HPS4 SLC12A6 ADCY6 F2 TMEM70 MATR3 EIF2AK4 SLC35C1 ACVRL1 DOCK8 ANKH CFL2 DCHS1 STK4 KMT2A NLRP12 IL12B FANCD2 PLEKHM1 CCND1 EVC COX14 BMPER ATAD1 LRP4 MAD2L2 IFNGR1 TRNT1 B9D2 SEC61A1 C1QC GFER TCIRG1 CSF2RB TPP1 TSPYL1 NFKBIA IL21R NPSR1 CFB MUC7 AK2 WRAP53 CEBPE PAM16 GNS SNIP1 IGHMBP2 C6 WAS COL11A2 SH2B3 LAT IL7R PORCN BRF1 NEK1 HYLS1 AGT CARD14 PIP5K1C FLNA SUFU GAA MYL3 CD40 TNFSF11 DST EPOR MS4A1 ACADVL TERT RELB SBDS RTEL1 SETBP1 MOGS EDN1 DNAJB13 RNASEH2C ZBTB24 SP7 LIG4 PEPD CHRNA3 KCNQ2 TICAM1 GLI3 OFD1 CUL7 STAC3 CD81 TARDBP PTPRC ODAD2 POLD1 HADHA BCS1L NBAS CCBE1 NDUFA10 NDUFAF4 TMC8 SLX4 UNG SCNN1G ITCH NDUFS3 PSTPIP1 TYK2 RHOH FCGR2A MGME1 HLA-DRB1 IRAK3 CPT2 DKC1 RPS26 RAG2 COL6A3 DNAAF4 PROC PHOX2B FAS FGFR1 JAK2

Column: 12887_2022_3469_MOESM1_ESM.xls-genes_included_in_panel-Unnamed_6
Caption: A total of **1**  Additional file 1
Genes (127): LRPPRC KDM6A RNF125 TMEM107 BDNF FAAP24 CFP GABBR2 PURA RPS28 ORAI1 CSF3R CR2 DNAAF19 COX15 WRN SLC37A4 TRPA1 USB1 NLRP3 FRAS1 ARMC9 KMT2B BACH2 NRAS PLG EIF4A3 ADGRE2 LIPT2 NDUFAF5 TNFSF12 NDUFS4 EVC2 STAT1 FGFR2 MGP ITGA3 CFD BRIP1 PKHD1 IRAK4 CHRNA5 MCCC1 NDUFA11 NFU1 TIMMDC1 ATM SLC25A1 PROS1 RANBP2 ZBTB42 FCGR2B DNAAF5 AKT1 ANO3 DOK7 HADHB CD8A SPAG1 C1R PQBP1 ERBB2 MS4A2 TNF CLEC7A MPC1 COL7A1 SF3B4 PET100 CXCR4 SELENBP1 TCN2 SMAD4 CD40LG FASLG TFRC LBR COL1A1 GPC3 EDN3 GFI1 HLA-G HYOU1 IGLL1 NEK8 AGTR1 SCARF2 PIBF1 CENPF MYO9A HPS5 C7 SCO1 DCLRE1C MUSK STN1 FLNB SNRPB ADA IL23R POLE CARD9 INO80 FANCE JAK3 PARN UBA1 ACD TPP2 IFNGR2 RIN2 DTNBP1 GLUL DNAJC21 SH2D1A DLEC1 MAGT1 TTC21B CCNO NBN RUNX2 WDR1 IL12RB1 REN BMPR1B PTCH1 SURF1

Column: 12887_2022_3469_MOESM1_ESM.xls-genes_included_in_panel-Unnamed_7
Caption: A total of **1**  Additional file 1
Genes (128): MYOT SLC46A1 COL1A2 ZC4H2 HAX1 DYNC2H1 TMEM126B DNAL1 MID1 ODAD1 ALAD SCGB3A2 PLA2G7 CD46 SYNE2 TRPS1 GRHL2 DPAGT1 LCK HLCS LMNA MVK WDR19 ACE PRF1 FADD TGFB1 IL13 SLC25A12 STRA6 FCGR3A STAT2 NCF1 NDUFAF6 USP18 SNRPN CLPB IKBKB POLE2 ERBB3 PBX1 PEX1 MCM4 BAG3 FLNC BTD PTCH2 SMAD9 DNAH1 AP1S3 RYR1 NDUFA12 C1S RAPSN IRF2BP2 GALNS FREM2 FGFR3 EDNRA RNF168 ITGA7 NHEJ1 CDCA7 CEP104 CYB5R3 COLEC11 NF1 TBK1 ATP5F1A DNAAF11 PLOD1 BIN1 TNPO3 RAB27A RIPK1 TNFAIP3 RET ICOS MSH6 HPS6 CFTR DMD TRAF3 CHRNB1 CARMIL2 KMT2D IFT140 TINF2 IL2RA DYNLT2B XIAP PIEZO1 FANCF SPECC1L ADGRG6 JPH2 ODAD4 COX20 SCO2 ELANE RPSA NDUFS6 DCTN1 ARPC1B ORC1 ADA2 INPP5E GFPT1 NME8 CREBBP SELENON KATNIP MALT1 C8A AHDC1 BMPR2 GMNN PRPS1 MPDU1 SH3BP2 NRXN1 CSPP1 UBE2T SFTPA1 CFH FASTKD2 EXOSC3 CD19
